Paper: PMC2949270
Source: Rummagene, which extracts columns of genes from supplementary tables. Genes are given as human symbols even where the study used another organism, and not in the table's order.

Column: v1.xml-Table_II-Expression_increased_in_HSCs
Genes (29): BEX3, CDCA7, CRHBP, CTDSPL, CYTL1, DEPTOR, EPDR1, ERG, FHL1, FLT3, FSCN1, GATA2, GCSAML, H1-0, KIT, MAP7, MSRB3, MYB, MYCN, NPR3, PRKAR2B, RBPMS, SCHIP1, SERPING1, SOCS2, TRH, TRIM58, TSC22D1, WASF1

Column: v1.xml-Table_II-Unnamed_3
Genes (29): ADAM19, ALOX5AP, CARD14, CCL4, CD48, COTL1, CTSH, CX3CR1, CXCR4, CYP4A11, FCGR3A, GIMAP4, GNLY, GPR183, GPR65, IL10RA, IL2RB, IL32, ITGAM, ITGB7, ITK, KLRC4, LGALS3, LTBR, POU2F2, SGSH, SNX27, TRIM26, VCAN

Column: v1.xml-Table_IV-Genes_upregulated_in_immature_DCs
Genes (6): CCL18, CYP27A1, FCER2, MRC1, PLA2G7, VEGFB

Column: v1.xml-Table_IV-Unnamed_3
Genes (7): FCGR1A, FCGR3A, FOSB, FPR1, S100A8, SELL, THBD
